Source: Rummagene, which extracts columns of genes from supplementary tables. Genes are given as human symbols even where the study used another organism, and not in the table's order.

Genes (308): ABCA13, ABCA5, ABCB5, ACCS, ACTBL2, ADAMTS12, ADCY3, ADGRE5, ADRB2, AFF1, AGFG2, AHNAK, AHNAK2, AKAP12, AKAP6, AKAP9, ALDH16A1, ALKBH8, AQP7, ARHGAP28, ARHGEF40, ARSG, ARSL, ASPH, ASXL3, ATP11A, ATP6V1H, ATPSCKMT, AURKC, AVEN, BACE2, BBOF1, BBS12, BLTP3A, C8A, CCDC141, CCDC15, CCDC170, CCDC178, CCDC87, CCER2, CCT8L2, CD96, CDCA2, CDCA3, CDCA7L, CDRT4, CENPE, CEP250, CEP290, CEP295, CFAP44, CFAP70, CHD7, CHRNG, CHST15, CIP2A, CLMN, CLRN1, CNOT10, COL15A1, COL20A1, COL9A1, CPAP, CR2, CST11, CTSH, CWF19L2, CZIB, DARS2, DCHS2, DDX52, DLG5, DNAAF1, DNAH17, DNAH6, DNAH9, DNAJC22, DNM1L, DNMT1, DOCK10, DOCK7, DSC2, ECM2, EEF1B2, EHHADH, ELAPOR2, ENAM, ENOSF1, ENTHD1, EVC, FAM149A, FAM161A, FAM228B, FAM241B, FASTKD3, FAT4, FBXL18, FBXO15, FER1L5, FGD4, FGFR2, FNDC1, FRMD3, FRY, FXYD5, FYB2, GALNT1, GALNT18, GARIN1A, GARS1, GAS2L3, GASK1A, GATD3, GBE1, GCC2, GDPD5, GNPTAB, GP5, GPR39, GPR55, GPR83, GPRC6A, GYPA, HHIPL2, HMGCS2, HOMER2, HSPG2, HYDIN, HYI, ICOS, IFT38, IFT74, IGFALS, IGSF10, IL12RB2, IL9R, ILDR1, INTU, IQGAP2, ITGA8, KCNAB3, KCNJ16, KIAA0232, KIAA0586, KIAA1217, KIF1B, KLK5, KRABD3, KRTAP29-1, L3MBTL2, L3MBTL4, LAMA1, LAMA4, LAMB3, LILRA5, LIPE, LUZP1, MACC1, MALRD1, MAP6, MARCKSL1, MBOAT2, MDN1, MED12L, MEP1B, METTL21A, METTL4, MIA3, MKI67, MLH3, MND1, MOK, MROH2A, MTNR1B, MUC17, MUC20, MUC21, MUCL3, MYH13, MYNN, MYO5C, MYO7A, MYOM1, NAAA, NAALAD2, NAPB, NEDD4, NIBAN3, NLRX1, NMBR, NOL8, NUDT13, NUDT18, NUTM1, OAS3, OBSCN, OTOA, PAPPA2, PCDHB8, PCMTD2, PDCD2L, PDK4, PIWIL4, PKD2L2, PLXNA4, PMPCA, PPFIA1, PPP1R15B, PREB, PRND, PROM1, PRSS55, PTCHD3, PTPRQ, PXDNL, RALGPS1, RAPGEF5, RASAL3, RBM19, RBM33, RBM44, REEP4, RFX8, RGS9, RHPN2, ROS1, RPL28, RSPH14, RXRG, RYR1, RYR3, SAXO1, SCLY, SCN1B, SEC16A, SEL1L3, SEPSECS, SERPINB7, SHLD2, SHQ1, SLC17A8, SLC2A9, SMCO1, SMIM35, SNRNP48, SNTG2, SNX19, SPATA16, SPATA25, SPN, SPOCD1, SPTB, STIL, STK32B, STPG2, SYNE1, SYT12, SZT2, TACC2, TAF1D, TAFA4, TAS2R4, TATDN3, TCERG1L, TDG, TEP1, TFF1, TGFBRAP1, THUMPD2, TLR6, TM4SF1, TMEM268, TMPRSS7, TRAPPC11, TRAPPC8, TRPM8, TSFM, TSHB, TSPYL1, TTC21B, TTC7A, TULP4, TXNDC16, UBE2I, UBTFL1, UBXN11, URB2, USF3, USP45, VARS2, VCAN, VSIG10L2, VWCE, WARS2, YTHDF3, ZAN, ZC3H18, ZFYVE16, ZFYVE26, ZMYM5, ZNF197, ZNF217, ZNF229, ZNF354C, ZNF462, ZNF672, ZNF770
Column: 42003_2025_7986_MOESM4_ESM.xlsx-Data_S7-Supplementary_Data_7_Jax_database_output_table_for_genes_carrying_high_impact_variants

Paper: PMC12012037
